Paper: PMC6416462
Source: Rummagene, which extracts columns of genes from supplementary tables. Genes are given as human symbols even where the study used another organism, and not in the table's order.

Column: CHIVR-16-270.nxml--Unnamed_0
Caption: **2**  Composition and Characterization of Lopinavir-Loaded solid lipid nanoparticlesF1F2F3F4F5F6F7F8
Genes (6): F2, F7, ATP5PF, F5, F3, F8
